Gene lists read by software from the paper's tables and supplementary files (Rummagene). Names were converted to human gene symbols, whatever the organism studied; row order is not kept.

Genes (9): NR2E3 ZIM3 ZNF24 ZNF418 ZNF431 ZNF490 ZNF708 ZNF768 ZSCAN4
Column: elife-65884-fig4-data3.xlsx-KS2_diff_expr_only-motif_name
Caption: regulatory connections with functional relevance. In all three syndromes, we observed only modest enrichments (**Figure 4—source data 3**)  Transcription factor motifs enriched in peaks found in promoters of differentially expressed genes

Paper: PMC8443249
